Paper: PMC10828426
Gene lists read by software from the paper's tables and supplementary files (Rummagene). Names were converted to human gene symbols, whatever the organism studied; row order is not kept.

Column: 41598_2024_52975_MOESM2_ESM.xlsx-S9-Unnamed_34
Genes (39): ARHGAP40, IL12RB1, DDIT4, FASLG, CBX7, TNFSF14, STC2, ZC3H12A, SH2D2A, IGFBP1, FLT3, ULK2, RUNX3, CD40, BCO1, SCML4, NOS2, JMY, NEURL3, KLF9, SLA2, FST, IL2RB, TRANK1, GPR82, IL13RA2, PLEKHS1, MYO1A, LAPTM5, CCR10, TNFRSF25, SH2D5, SOCS2, LPIN1, IKZF3, ULK1, NFKB2, TNFRSF18, LTB

Column: 41598_2024_52975_MOESM2_ESM.xlsx-S10-Unnamed_3
Genes (16): HEPHL1, TCP11L2, CARMIL1, PSMB9, JMY, IRF1, TNIP1, TAP2, B2M, PSMB8, BRD9, NLRC5, COG6, PNPLA7, NOXA1, KLF8
